Paper: PMC12135094
Gene lists read by software from the paper's tables and supplementary files (Rummagene). Names were converted to human gene symbols, whatever the organism studied; row order is not kept.

Column: AJLM-14-2688.nxml-TABLE_2-Marker
Genes (6): CD19, CD200, CD5, FCER2, PTPRC, SPN
